Paper: PMC10722731 (part 1 of 2)
Gene lists read by software from the paper's tables and supplementary files (Rummagene). Names were converted to human gene symbols, whatever the organism studied; row order is not kept.

Column: 12974_2023_2979_MOESM5_ESM.xlsx-Table_S1-Unnamed_1
Caption: mRNA sequencing on OM cells that were either infected with WT SARS-CoV-2 (1 × 10**5**)  Additional file 5: Table S1. Significant differentially expressed genes between control mock and AD mock OM-ALI cells. Table S2. Significant differentially expressed genes between control mock and control-infected OM-ALI cells. Table S3. Significant differentially expressed genes between AD mock and AD-infected OM-ALI cells. Table S4. Significant differentially expressed genes between control-infected and AD-infected OM-ALI cells. Table S5. Significant ingenuity canonical pathways that are found from analysis of significant differentially expressed genes between control mock and AD mock. Table S6. Top 20 upstream regulators among significant differentially expressed genes between control mock and AD mock OM-ALI cells. Table S7. Significant ingenuity canonical pathways that are found from analysis of significant differentially expressed genes between control mock and control. Table S8. Significant ingenuity canonical pathways that are found from analysis of significant differentially expressed genes between AD mock and AD infected. Table S9. Top 20 upstream regulators among significant differentially expressed genes between control mock and control-infected OM-ALI cells. Table S10 Top 20 upstream regulators among significant differentially expressed genes between AD mock and AD-infected OM-ALI cells. Table S11: Significant ingenuity canonical pathways that are found from analysis of significant differentially expressed genes between control infected and AD. Table S12. Top 20 upstream regulators among significant differentially expressed genes between control-infected and AD-infected OM-ALI cells
Genes (376): ABCC9 ACKR2 ACTA1 ACTBL2 ACTG2 ACTN1 ADA ADAM12 ADAMTS14 ADAMTS5 ADGRA2 ADGRE2 ADH1C ADM AFAP1L2 AJAP1 ALOX5 AMIGO2 ANGPTL4 ANKRD1 AOC1 AP3B2 APBA1 APELA APOD ARHGEF19 ARRDC2 ATP10A ATP7B BCL2A1 BCL2L15 BICC1 BIRC3 BMP1 BOC BPGM BST1 BST2 BTG4 BUB1 C13orf46 C14orf93 C17orf107 C1orf74 C2CD4A CACNA2D1 CALD1 CALHM5 CAMK2N1 CAPN8 CAV1 CAVIN1 CCDC81 CCDC85A CCN1 CCNJL CD109 CD200R1L CD3G CDH19 CDH3 CEP68 CEP78 CFI CHDH CHI3L1 CHST1 CHST11 CHST2 CILP CKB CLDN22 CLIC4 CLSTN2 CMTM3 CNN1 CNTN3 COL12A1 COL1A1 COL3A1 COL4A1 COL4A2 COL5A2 COL8A1 COLEC10 COTL1 CPPED1 CRYAB CSMD1 CTHRC1 CYFIP2 CYP2W1 DAB1 DAB2 DACT2 DCBLD2 DCHS2 DDIT4L DEPP1 DIAPH3 DKK1 DMRT2 DMTN DNAH2 DNAH5 DUSP4 DYSF E2F8 EDNRA EGFL6 EIF5A2 EMILIN2 ENPEP EREG ERMN ESYT1 ETV5 FAM111B FAM171A1 FAM171B FAP FBLIM1 FGFR3 FHL1 FHL2 FHOD3 FLNA FLNC FLRT3 FN1 FOXL2 FOXN4 FOXRED2 FRZB FSCN1 FZD7 GALM GALNT14 GBP1 GDF15 GFI1 GGT1 GGT5 GLI2 GLIPR1 GLT8D2 GNB4 GPR27 GPRC5A GUCY1A1 H4C8 HACD1 HCN2 HDAC9 HIC1 HIF1A HKDC1 HLA-DMB HLA-DRB1 HLF HS3ST6 HSPG2 HTR1D HTR7 HTRA1 ICAM1 IDO1 IGF2BP3 IGFBP7 IKBIP IL31RA IL34 INA INPP4B INSYN1 IQCC ITGAV ITGB6 ITPRIPL1 KCNJ1 KCNJ11 KCNJ15 KCNMA1 KDELR3 KIAA1549L KIF26B KIT KLF6 KLHL4 KLK5 KLK6 KLK7 KRT79 KRTAP2-3 LAMA1 LAMA4 LAMB1 LGALS9B LHX6 LIME1 LIMS2 LIPG LMO4 LMOD1 LOC102724428 LONRF2 LOXL2 LPCAT2 LRIG1 LRRN1 LTBP1 LTBP4 MAML3 MCOLN3 MET MFAP5 MFGE8 MLLT6 MMP12 MMP24 MMP7 MRAS MRTFB MSN MSRB3 MT2A MUC20 MYADM MYCL MYL9 MYO3B NABP1 NAP1L2 NBPF3 NDN NEFM NEURL3 NEXMIF NID2 NNMT NOP53 NOS2 NPR2 NPW NRG1 NT5E NTF3 NTN4 NUDT10 NWD1 ODAPH PAK3 PALM2AKAP2 PAMR1 PDE5A PDGFRB PDLIM7 PDZRN3 PER3 PGBD5 PHGDH PHYHD1 PLAUR PLEKHG2 PLEKHG4B PLOD3 PLPP4 PMP22 PODNL1 POSTN POU2AF3 PPBP PPP1R18 PPP1R1B PRDM11 PSG1 PSIP1 PTGS2 PTN PVR PYGB RAB32 RAB6B RASA3 RASGRF2 RCCD1 RGS7BP RHOJ RIMS1 RIMS2 RLBP1 RPS16 RSPH10B2 RTN4RL1 S1PR3 SAMD4A SDK1 SELENOP SELL SERPINA3 SERPINF1 SERPINF2 SEZ6L2 SGPP1 SHISAL1 SKAP2 SLC16A12 SLC29A2 SLC31A2 SLC40A1 SLC5A5 SLC6A20 SLCO2A1 SOBP SOX5 SOX9 SPAG17 SPARC SPHK1 SPOCD1 SPOCK1 ST8SIA1 STAC STRA6 STRIP2 STS SULT1B1 SYT14 TAGLN TBC1D1 TFRC TGFB1I1 TGFB2 TGFBI THBS1 THEMIS2 TIAM2 TIMP2 TLL2 TMC7 TMCC3 TMCO6 TMEM200A TMEM213 TNC TNFAIP2 TNFSF13B TNFSF14 TOP2A TP53I3 TRAM1 TRHDE TRPV2 TSHZ1 TUBB6 UCHL1 UGT2A2 UGT8 UNC80 UST VCL VGLL3 VIM VMO1 WNK4 WNT7A XDH XYLT1 ZCCHC14 ZDHHC1 ZEB1 ZNF124 ZNF365 ZNF618 ZNF681 ZSWIM4

Column: 12974_2023_2979_MOESM5_ESM.xlsx-Table_S2-Unnamed_1
Genes (1661): AAK1 ABCA1 ABCA2 ABCA4 ABCA6 ABHD2 ABHD4 ABI2 ABL1 ABL2 ABR ABTB2 ACADSB ACAT2 ACER2 ACSBG1 ACSS2 ACTBL2 ACVR2B ADAM28 ADAMTSL3 ADAR ADCY9 ADI1 ADK ADNP ADTRP AEBP1 AFAP1 AFAP1L1 AFAP1L2 AFDN AFF1 AFF4 AGA AGAP1 AGBL2 AGO2 AGPAT3 AGR2 AHCY AHR AK2 AKAP11 AKNA AKR1A1 AKR1C2 AKR1C3 ALDH1A3 ALDH1L1 ALDH3B1 ALG5 ALKBH7 ALMS1 AMPD3 AMZ2 ANKFN1 ANKFY1 ANKLE2 ANKMY1 ANKRD11 ANKRD28 ANKRD29 ANKRD40 ANKRD42 ANKRD50 ANKRD52 ANKS1A ANO6 ANTXR1 ANTXR2 ANXA1 ANXA2 ANXA6 ANXA8 ANXA8L1 AOAH AP2S1 AP3B2 APOBEC3D APOBEC3F APOBEC4 APOL6 AREL1 ARF5 ARFGEF3 ARHGAP17 ARHGAP19 ARHGAP21 ARHGAP26 ARHGAP31 ARHGAP39 ARHGEF11 ARHGEF17 ARHGEF38 ARHGEF40 ARID1A ARID1B ARIH1 ARL4A ASAP2 ASTN1 ASXL2 ATF3 ATOSA ATP11A ATP2A2 ATP2B4 ATP5F1B ATP5F1C ATP5MC1 ATP5MC3 ATP5MJ ATP5MK ATP5PB ATP5PD ATP5PO ATP6V0A4 ATP6V1F ATP9A ATXN1 ATXN1L ATXN2 ATXN7 B3GALT5 B3GNT5 B3GNT7 B4GALT1 BABAM1 BAD BAIAP2L1 BAIAP3 BASP1 BATF2 BAZ2A BBLN BBS5 BBS9 BBX BCAT1 BCL2L1 BCL2L11 BCL9 BCO1 BCOR BEST2 BHLHE41 BICRAL BIRC5 BLACAT1 BLOC1S1 BMP2K BMPR2 BMX BRD3 BRD3OS BST1 BTBD7 BTBD9 BTF3 BZW1 C10orf95 C12orf57 C16orf46 C19orf33 C1D C2CD3 C7orf57 CAB39 CABIN1 CACNA1S CACNB3 CACNG4 CADM2 CALN1 CAMK1D CAMLG CAPG CAPN6 CAPZA2 CARD11 CASK CASP1 CASP10 CBL CBR1 CBX3 CBX5 CC2D1B CC2D2A CCDC141 CCDC170 CCDC187 CCDC190 CCDC51 CCDC57 CCDC7 CCDC71L CCDC74B CCDC85A CCDC9B CCNC CCNG1 CCP110 CCT2 CD63 CD9 CDC14A CDC14B CDC42 CDC42BPB CDC42EP3 CDC50A CDCA7 CDHR3 CDK17 CDK18 CDK6 CDKL1 CDKL5 CDKN1A CDKN2B CDKN2C CDR2 CDR2L CEMIP2 CEP104 CEP126 CEP131 CEP170 CEP170B CFAP184 CFAP251 CFAP263 CFAP45 CFAP46 CFAP53 CFAP65 CFAP74 CFAP77 CFAP97D2 CFLAR CHCHD2 CHD7 CHLSN CHP2 CHST11 CHST15 CHST6 CHST9 CHSY1 CIC CILK1 CIMIP5 CISD1 CLASP1 CLDN8 CLEC16A CLIC1 CLIC5 CLMN CLNS1A CMIP CMPK2 CMTM4 CNBP COA3 COBL COL4A3 COMMD10 COMMD6 COMMD8 COMP COPS2 COPS5 COPS9 COPZ2 COX5B COX6B1 COX6C COX7A2 COX7B COX7C COXFA4 CPA4 CPEB4 CPM CPXM2 CRACDL CREB3L1 CREBBP CREBRF CREG1 CRIM1 CROCC CRTC1 CSNK1D CSNK1G1 CSRNP2 CTU2 CTXN1 CUL7 CX3CL1 CXCL10 CXCL11 CXCL16 CYB5D1 CYC1 CYCS CYP4V2 CYP51A1 CYP7B1 CYTH1 DAB2IP DBI DCAF13 DCAF7 DCDC2 DCP2 DCTN3 DDAH1 DDX60 DDX60L DENND11 DENND2B DENND3 DENND5A DENND6B DEPTOR DERA DGKH DHRS7B DHX16 DIAPH2 DIDO1 DIP2B DIP2C DIXDC1 DLEC1 DLK2 DLST DMAC1 DMAC2 DMRT3 DMRTA1 DNAAF1 DNAAF8 DNAAF9 DNAH1 DNAH14 DNAH2 DNAH3 DNAH5 DNAH6 DNAH7 DNAH9 DNAJA4 DNAJC16 DNAJC5 DNAJC8 DNAL4 DOCK5 DOCK8 DRC4 DRC5 DRC7 DSCC1 DSEL DTHD1 DTNA DTX3L DTX4 DUSP10 DUSP16 DUSP18 DUSP4 DUT DYNC2H1 DYNC2I1 DYRK2 DYRK3 DZIP1 E2F7 EAPP EBP ECHDC3 ECHS1 EEF1A1 EEF1B2 EEF1D EEF1G EEF2K EEIG1 EFCAB6 EGFL6 EHD4 EIF1AX EIF2A EIF2AK2 EIF2B5 EIF3E EIF3F EIF3H EIF3I EIF3K EIF3L EIF4A3 EIF4G1 EIF4G3 EIF5A ELF4 ELFN2 ELK3 ELOC ELOVL4 ELP4 EML1 EML2 EML5 ENC1 ENO1 ENO2 ENTPD7 EP400 EPC2 EPHX1 EPHX2 EPPIN EPPK1 EPS8 EPSTI1 ERAP2 ERBB4 ERCC6 ERICH3 ERRFI1 ERV3-1 ETS2 ETV6 EXOC6 EXT1 EYS FADS3 FAM117A FAM120A FAM13A FAM149A FAM161B FAM162A FAM167A FAM171A1 FAM216B FAM222B FAM227A FAM81A FARP1 FAU FBL FBXL14 FBXL18 FBXL20 FBXL5 FBXW11 FCHSD2 FDPS FHDC1 FIBIN FKBP14 FMN1 FMNL3 FMR1 FNDC3A FNDC3B FOSL2 FOXA1 FOXC1 FOXJ1 FOXK1 FOXO3 FOXP1 FRK FRMPD1 FRMPD2 FRS3 FRYL FSD1L FSTL1 FSTL4 FUNDC2 FXYD3 FYCO1 FZD5 GABRE GALNT10 GALNT5 GAPDH GAS2L2 GATA3 GBF1 GBP2 GBP4 GBP5 GDAP2 GFOD1 GFPT1 GGT7 GHITM GIN1 GINS1 GINS2 GIPR GIT2 GJA3 GJB5 GLA GLCCI1 GLDN GLIS2 GLIS3 GLS2 GLUD1 GNA11 GNA12 GNA14 GNAQ GNB4 GNPNAT1 GOT1 GPATCH2L GPC4 GPR135 GPR68 GRB10 GRK3 GSE1 GSK3B GSN GSTA4 GSTO1 GSTP1 GTPBP2 GULP1 H1-3 H2AC11 H2AC13 H2AC14 H2AC17 H2AC20 H2AC6 H2AJ H2AZ1 H2BC14 H2BC4 H2BC6 H2BC8 H3C11 H3C12 H4C13 H4C2 H4C3 H4C4 H4C5 H4C6 H6PD HAPSTR1 HAX1 HCFC1 HECTD4 HEG1 HELZ HELZ2 HERC5 HERC6 HEYL HIC1 HIGD1A HINT1 HIPK1 HIPK2 HIRA HIVEP1 HIVEP2 HLA-DMB HMBOX1 HMGB1 HMGCL HNRNPA1 HNRNPH1 HORMAD1 HS2ST1 HSD17B2 HSH2D HSPE1 HYDIN ICA1L ICAM5 IDH1 IDH3B IDI1 IDS IFFO2 IFI44 IFI44L IFI6 IFIH1 IFIT1 IFIT2 IFIT3 IFIT5 IFITM1 IFT140 IFT172 IFT54 IFT56 IGF1R IGF2BP2 IGL IKZF4 IL18 IL1R2 IL1RN IL5RA IL6 INHBB INO80D INPP4A INPPL1 IQCE IQCH IQSEC1 IRAK3 IRF1 IRF2BP2 IRF7 IRF9 IRS1 IRS2 ISG15 ISLR2 ITGA1 ITGA2 ITGB8 ITSN1 JADE2 JAK1 JHY JMJD1C JPT1 JRK JUN KAT6B KATNAL1 KCNE1 KCNH3 KCNJ5 KCNMA1 KCTD12 KDM1B KDM2A KDM3B KDM5A KDM6A KDM6B KIAA0232 KIAA0513 KIAA1217 KIAA1549 KIAA1549L KIAA1958 KIF13B KIF18B KIF19 KIF24 KIF26B KIF3A KIF3B KIF3C KLC3 KLF6 KLF7 KLHDC10 KLHDC7B KLHL24 KLHL5 KLHL6 KLK11 KLK14 KMT2A KMT2C KMT2E KPNA6 KRT17 KRT19 KRT5 KRT6A KYAT3 LAMP3 LAMTOR1 LAMTOR4 LAMTOR5 LAP3 LAPTM4B LARP1 LARP4B LASP1 LATS1 LATS2 LCOR LDAH LDHA LDHB LDLRAD4 LENG8 LGALS3 LGI3 LGR6 LHFPL2 LIAT1 LIF LIFR LIG3 LIMD1 LIMS1 LINGO2 LMLN LOC102723475 LOC102724200 LOC102724428 LOC105369669 LPAR6 LPIN2 LPP LRGUK LRP11 LRP2BP LRP5 LRRC10B LRRC27 LRRC3 LRRC4 LRRC56 LRRC8B LRRK1 LSM3 LSM5 LSM7 LTBP1 LUZP1 LUZP2 LY96 LYLDT1 LYPLAL1 MAB21L2 MACC1 MADD MAGI1 MAGOH MAK MAML2 MAN1A1 MANSC1 MAP1A MAP3K13 MAP3K19 MAP3K2 MAP3K9 MAP6 MAP9 MAPK8IP1 MAPRE3 MARCKSL1 MARF1 MAST2 MATN2 MBP MCL1 MCM6 MCTS1 MDH1 MDM2 MECOM MED13 MED13L MED25 MED31 MED8 MEMO1 METTL25 METTL26 MEX3A MGAT4A MGAT5 MGRN1 MGST1 MGST2 MICAL2 MICAL3 MIF MITD1 MLLT6 MLXIP MMP15 MOB3A MORN3 MPDZ MPND MPV17L MRPL1 MRPL12 MRPL13 MRPL17 MRPL20 MRPL23 MRPL34 MRPL43 MRPL51 MRPL52 MRPS18C MRPS22 MRPS28 MRPS7 MRTO4 MSI2 MTARC1 MTCH2 MTF1 MTHFD2L MTMR12 MTMR3 MTSS2 MTX3 MVB12B MX1 MX2 MYB MYH10 MYH15 MYL11 MYL12B MYO1E N4BP1 NAA20 NACA NACC2 NAP1L2 NATD1 NAV1 NAV2 NAXE NBPF12 NCAPG NCKAP5L NCOA2 NCOA4 NCOA6 NDST1 NDUFA1 NDUFA12 NDUFA13 NDUFA5 NDUFA6 NDUFB11 NDUFB2 NDUFB4 NDUFS3 NDUFS4 NDUFS6 NEDD4 NEDD4L NEK4 NEK5 NEURL1B NF2 NFAT5 NFATC1 NFATC2 NFIC NFKBIZ NGFR NHP2 NIFK NIPSNAP3A NKPD1 NLGN2 NLRC5 NME1 NMU NOB1 NOL4L NOS1 NOTCH2NLC NPHP4 NPM1 NPM3 NR2C2 NR2F1 NR2F2 NR4A2 NR6A1 NRIP1 NRP2 NSA2 NSD1 NSD3 NSMAF NSUN7 NT5C NT5C3B NT5DC3 NTN4 NTRK3 NUAK1 NUAK2 NUDT4 NUFIP2 NWD1 NXPE3 OAS1 OAS2 OAS3 OASL OAT ODC1 ODF2 OLA1 OPLAH ORAI2 OST4 OTUD4 OTUD7B PABIR2 PAK2 PALLD PALM2AKAP2 PAPPA PARP12 PARP14 PARP9 PATL1 PCCB PCDH7 PCGF2 PCNX1 PCNX4 PDCD10 PDCD4 PDE4A PDE4D PDGFB PDK4 PDPK1 PDPR PEAK1 PEF1 PEX2 PEX26 PFDN5 PFKFB3 PGBD5 PGCKA1 PGD PGK1 PGM2L1 PHB1 PHB2 PHC1 PHC3 PHF12 PHF5A PHIP PHLDB1 PHPT1 PHTF1 PIGF PIP5K1C PITPNM1 PJA1 PKD1 PKHD1L1 PKN1 PLA2G4A PLAU PLAUR PLCG1 PLCH1 PLEKHA6 PLEKHB1 PLEKHG1 PLEKHG2 PLEKHM3 PLIN4 PLK2 PLP2 PLXNA4 PMEPA1 PMF1 PML PMVK PNMA1 POGZ POLE4 POLR1D POLR1H POMP POU2F1 PPIA PPIB PPIL1 PPM1H PPP1CA PPP1R15A PPP1R16A PPP1R3B PQBP1 PRCP PRDX1 PRDX4 PRICKLE1 PRICKLE2 PRKAG1 PRKAR1A PRKD2 PRMT1 PRMT2IP PROSER3 PROX1 PRR12 PRR29 PRR36 PRRC2A PRRC2B PRRC2C PSG1 PSMA1 PSMA2 PSMA3 PSMA4 PSMA6 PSMB1 PSMB5 PSMC2 PSMC3 PSMC5 PSMD13 PSMD4 PSMD8 PSME4 PSMG1 PTCH1 PTCHD4 PTGER2 PTGR1 PTGS2 PTMS PTN PTPN14 PTPN21 PTPN3 PTPRJ PTPRK PTPRM PTPRO PTPRU PUM1 PXN PYCARD QARS1 RAB11A RAB11FIP1 RAB11FIP2 RAB36 RAB7B RABGAP1L RABL2B RACK1 RAD17 RAD54L2 RAET1G RAI14 RALGAPA2 RALGAPB RAN RAPGEF1 RAPGEF2 RARA RARS1 RASA1 RASGRP3 RBIS RBM12B RBM24 RBM3 RBM38 RBM43 RBM47 RBMS2 RBPMS RBX1 RC3H2 RCAN3 REC8 REL REPIN1 RERE RESF1 REV3L RFC2 RFX2 RFX3 RFX7 RGL1 RHBDF2 RHOBTB1 RHOD RHOU RIC1 RIGI RIN3 RIPOR1 RLBP1 RNASEH2B RNF13 RNF146 RNF19A RNF213 RNF227 RNF6 RNF7 RPF1 RPGR RPGRIP1L RPL10 RPL10A RPL11 RPL12 RPL13 RPL13A RPL14 RPL15 RPL17 RPL18 RPL18A RPL19 RPL21 RPL22L1 RPL23 RPL23A RPL24 RPL26 RPL27 RPL27A RPL28 RPL29 RPL3 RPL30 RPL31 RPL32 RPL34 RPL35A RPL36 RPL36A RPL37 RPL37A RPL38 RPL39 RPL4 RPL41 RPL5 RPL6 RPL7 RPL7A RPL8 RPLP0 RPLP1 RPRD2 RPS10 RPS11 RPS12 RPS13 RPS14 RPS15 RPS15A RPS16 RPS17 RPS18 RPS19 RPS2 RPS20 RPS21 RPS23 RPS24 RPS25 RPS26 RPS27 RPS27A RPS29 RPS3 RPS4X RPS5 RPS6 RPS6KA2 RPS7 RPS8 RPS9 RPSA RREB1 RRM1 RSAD2 RSL24D1 RSPH3 RTL5 RTL6 RUNX1 RWDD1 RYR2 S100A10 S100A11 S100A2 S100A6 S1PR2 SACK1D SAMD12 SAMD15 SAMD4A SAMD4B SAMD5 SAMD9L SAMHD1 SANBR SARNP SATB1 SAV1 SAXO2 SBF2 SBNO2 SCARB2 SCGB2A1 SCOC SCRN1 SCUBE2 SDHB SDHD SDR16C5 SEC14L1 SEC14L3 SEC16A SEC22A SEC24B SECISBP2L SELENOF SELENOH SELENON SELENOP SELENOT SEMA5A SEMA6A SEMA7A SERF2 SERPINB1 SERPINB3 SERPINE2 SERTAD2 SESTD1 SETD1B SETD5 SEZ6L2 SF3B5 SF3B6 SFI1 SFN SH2B3 SH3BGRL3 SH3BP2 SH3BP4 SH3PXD2B SH3RF1 SH3RF3 SH3TC2 SHANK2 SHB SHMT2 SHROOM3 SHROOM4 SIDT1 SIK2 SIK3 SIN3A SIPA1L1 SIPA1L3 SIRPA SIX2 SIX4 SKA1 SKI SKIL SKP1 SLC17A5 SLC20A1 SLC24A1 SLC25A11 SLC25A29 SLC25A3 SLC25A5 SLC34A2 SLC5A3 SLC60A2 SLC6A11 SLC6A6 SLFN13 SLFN5 SLIRP SLPI SMAP2 SMCHD1 SMCR8 SMG6 SMIM26 SMIM30 SMTN SMURF1 SMURF2 SNAI3 SNAPC4 SNRK SNRNP40 SNRPB SNRPD1 SNX19 SNX27 SNX29 SNX33 SOCS3 SOD1 SORBS2 SOX4 SOX9 SP100 SP110 SPACA9 SPAG6 SPATA13 SPATA18 SPATA33 SPATA6 SPIRE1 SPOCD1 SPOCK2 SPPL2A SPRED1 SPRY4 SPSB1 SPTBN1 SPTBN5 SPTLC2 SQOR SRGAP1 SRGAP2 SRGAP2C SRGAP3 SRP9 SSBP1 SSH1 SSH2 SSR2 STAB2 STAT1 STAT2 STAT3 STAT5A STK10 STK36 STK4 STOX1 STPG1 STS STX2 STXBP1 STXBP4 SUCLA2 SUCLG1 SUGT1 SUSD6 SYNGAP1 SYNJ2 SYTL5 TAB3 TAF1D TAF3 TALDO1 TANC2 TAOK1 TASOR2 TBC1D1 TBC1D16 TBC1D2B TBC1D8 TBC1D9 TBX18 TCEAL8 TCF20 TEAD1 TECR TENM4 TENT4B TENT5A TET3 TGFBR2 THEMIS2 THOC3 THRA TIMM13 TIMM23 TIMM8B TIMP2 TIPE1 TK1 TKT TLE4 TMA7 TMBIM6 TMC1 TMC5 TMCC1 TMCO1 TMED3 TMEM101 TMEM106C TMEM131 TMEM140 TMEM141 TMEM14C TMEM150C TMEM170A TMEM178B TMEM181 TMEM184B TMEM185B TMEM238 TMEM245 TMEM256 TMEM268 TMEM94 TMOD2 TMPRSS2 TMSB10 TNFAIP2 TNFAIP3 TNFRSF19 TNFRSF21 TNFRSF25 TNFSF13B TNFSF14 TNKS2 TNNC1 TNPO1 TNRC18 TNRC6A TNRC6B TOGARAM1 TOGARAM2 TOMM22 TOMM6 TOMM7 TOR1B TOX3 TP53INP1 TP73 TPD52L1 TPI1 TPPP TPRKB TPT1 TRAF3 TRAK1 TRAM2 TRANK1 TRAPPC10 TRAPPC2L TRIAP1 TRIB1 TRIB2 TRIM14 TRIM2 TRIM25 TRIM31 TRIM38 TRIM56 TRIM8 TRIO TRMT9B TRPV4 TRUB2 TSC22D2 TSLP TSPOAP1 TSPYL4 TSPYL5 TTBK2 TTC9 TTLL10 TTLL4 TTLL5 TTN TTYH3 TUB TUBA1B TUBA1C TUBA4A TUG1 TULP3 TXLNB TXN TXNDC17 TXNDC9 UBA52 UBE2C UBE2H UBL4A UBN2 UBR4 UBXN10 UBXN8 UCHL3 UFD1 ULK2 UNC119B UNC13C UQCC4 UQCR10 UQCR11 UQCRB UQCRC1 UQCRC2 UQCRH UQCRQ USF3 USH1G USP18 USP2 USP22 USP31 USP36 USP40 USP53 USP6NL VANGL1 VCPIP1 VEZF1 VOPP1 VPS29 VPS35L VPS53 VSNL1 VSTM2L VWA2 VWA3B VWA7 WARS1 WDR31 WDR43 WDR47 WDR90 WDTC1 WEE1 WHRN WNK1 WNT5B WWC1 WWC2 WWC3 WWTR1 XAF1 XIAP XPNPEP3 XRCC6 XRN1 XRRA1 YBX1 YEATS2 YLPM1 YWHAQ YWHAZ ZBED4 ZBTB10 ZBTB18 ZBTB20 ZBTB25 ZBTB34 ZBTB37 ZBTB38 ZBTB4 ZBTB40 ZC3H12C ZC3H4 ZC3HAV1 ZCCHC14 ZCCHC2 ZDHHC23 ZDHHC7 ZFAND3 ZFAND5 ZFHX2 ZFHX3 ZFHX4 ZFP3 ZFP36L1 ZFP36L2 ZFP41 ZFP90 ZFYVE26 ZKSCAN1 ZKSCAN8 ZMAT3 ZMIZ2 ZNF106 ZNF107 ZNF154 ZNF175 ZNF189 ZNF217 ZNF234 ZNF254 ZNF264 ZNF318 ZNF319 ZNF337 ZNF33A ZNF43 ZNF440 ZNF445 ZNF460 ZNF462 ZNF469 ZNF473 ZNF474 ZNF516 ZNF518B ZNF543 ZNF585B ZNF587 ZNF609 ZNF611 ZNF618 ZNF626 ZNF629 ZNF648 ZNF678 ZNF704 ZNF708 ZNF718 ZNF773 ZNF8 ZNF805 ZNF808 ZNF827 ZNF839 ZNF850 ZNFX1 ZNHIT1 ZSCAN20 ZXDB

Column: 12974_2023_2979_MOESM5_ESM.xlsx-Table_S3-Unnamed_1
Genes (996): ABCA12 ABCA13 ABL2 ABLIM1 ACP3 ADAM11 ADAM17 ADAM18 ADAM23 ADAMTSL3 ADAR ADGRG4 ADGRL2 ADNP2 AFDN AFF1 AFF4 AGAP1 AGBL5 AGFG1 AGO2 AGO3 AGR2 AHCTF1 AHCY AHNAK AHNAK2 AHR AKAP11 AKAP13 AKAP14 AKR1C3 ALDH3B1 ALOX15 AMHR2 ANAPC11 ANK3 ANKFN1 ANKRD10 ANKRD11 ANKRD34A ANKRD50 ANPEP ANTXR1 ANXA13 AP1S3 APC APOL6 APRT AQR ARAP2 AREL1 ARFGEF1 ARFGEF2 ARHGAP21 ARHGAP32 ARHGAP35 ARHGAP42 ARHGEF12 ARHGEF28 ARHGEF38 ARID1B ARID4B ARID5B ARIH1 ARL3 ARL5B ARRDC4 ASCC3 ASCL3 ASH1L ASXL2 ATF7IP ATOSA ATP10B ATP11B ATP13A3 ATP13A4 ATP1A3 ATP2A2 ATP2B4 ATP5F1B ATP5F1C ATP5MC3 ATP5ME ATP5MF ATP5MG ATP5MJ ATP5MK ATP5PF ATP6V1B2 ATP9A ATRAID ATRN ATXN7 AURKAIP1 AVPR2 BAZ2A BAZ2B BBX BCAT1 BCL2L11 BCLAF1 BHLHE40 BIRC6 BLTP1 BMP2K BMPR2 BRD2 BRD7 BRINP3 BRWD1 BRWD3 BTAF1 C19orf33 C1QTNF9B C22orf15 C3orf52 CABIN1 CACNG5 CALML4 CAMK1 CAPN5 CAPS CAPSL CATSPER4 CATSPERD CBX5 CBY1 CCBE1 CCDC178 CCDC74A CCNL1 CCPG1 CCT2 CD163L1 CD2AP CD55 CD68 CDC42BPB CDH23 CDK19 CDKL5 CDKN2A CEACAM1 CEACAM5 CENPF CENPX CEP97 CFAP126 CFAP141 CFAP144 CFAP300 CFAP36 CFAP95 CFLAR CFTR CHAD CHAT CHCHD10 CHCHD2 CHD1 CHD2 CHD8 CHP2 CHSY3 CIB1 CIBAR2 CIITA CIMAP1B CIMAP3 CIMIP1 CIMIP2B CKM CLCA2 CLCA4 CLDN1 CLIP4 CLMN CLOCK CLPP CLTC CMIP CMPK2 CMYA5 CNFN CNOT1 CNTFR COL11A1 COL17A1 COL6A3 COMMD5 COMMD7 COX16 COX4I1 COX5A COX5B COX6A1 COX7A2 COX7B COX7C COX8A COXFA4 CPD CPEB4 CPNE8 CRAMP1 CRIP1 CSF2RB CXCL10 CXCL8 CYLD CYP1B1 CYP26A1 CYP2F1 CYP2W1 CYP4B1 DCDC2B DCLK3 DCP2 DDIT4 DDX60 DDX60L DEF8 DERL3 DGCR6L DGCR8 DGKH DHX33 DICER1 DLG5 DMAC1 DMD DMXL1 DNAAF19 DNAAF6 DNAH11 DNAH5 DNAI4 DNAJC13 DOC2B DOCK9 DPCD DPY30 DRC12 DSC3 DSE DSG3 DST DTX3L DYNLT1 DYNLT4 EEA1 EEF1B2 EEF1D EEF1G EIF2AK2 EIF3A EIF4EBP1 EIF4G3 ELK4 ELP1 EML4 EPB41 EPG5 EPHA3 EPPK1 ERICH2 ERICH3 ERLN ERMAP ETS2 ETV6 EVI5 EXPH5 FABP4 FAM111A FAM124A FAM135A FAM174A FAM229B FAM81B FAM89B FAT1 FAT2 FAT3 FAU FBXL13 FBXO32 FBXW9 FCER2 FCGBP FCN2 FER1L6 FGGY FHIP1A FIS1 FLRT2 FMN1 FMO3 FNIP1 FOXI1 FOXO3 FOXP1 FRK FRMD6 FRS2 FRYL FSD1 FTO FUNDC2 FUZ FXYD3 GABRE GALNT5 GALNT7 GALNTL5 GAPVD1 GATAD2B GBF1 GCHFR GDF15 GET3 GFPT1 GGT7 GJA1 GM2A GNA13 GNAQ GNS GOLGA4 GPC4 GPD2 GPNMB GPS2 GPX1 GPX4 GRAMD2B GRHL3 GSK3B H1-2 H2AC6 H2AJ H4C3 HAPSTR1 HEATR1 HECA HECTD1 HELLS HELZ HEPACAM2 HERC5 HERC6 HES6 HIF1A HINT1 HIPK2 HIVEP1 HK2 HOATZ HPS4 HSBP1 HSD11B2 HSPBP1 HUWE1 ICE1 IDS IFI16 IFI44 IFI44L IFI6 IFIH1 IFIT1 IFIT2 IFIT3 IFIT5 IFITM1 IFT25 IFT57 IGF1R IGF2R IGFBP7 IGSF10 IKZF2 IL17REL IL21R INO80D INVS IPMK IRAK2 IREB2 IRF6 IRX5 ISG15 ITGA2 ITGAV ITGB8 JAG1 JAK1 JMJD1C JMY KANSL1 KAT6A KCNS2 KDM2A KDM3B KDM5A KDM5B KDM7A KIAA0232 KIAA0319 KIAA1217 KIAA1958 KIF13A KIF1B KIF5B KLF10 KLF4 KLF5 KLHDC10 KMT2A KMT2C KPNA6 KREMEN2 KSR1 KYNU LACC1 LAMC1 LAMP1 LAMP3 LAP3 LARP1 LARP4B LATS1 LCOR LDLRAD1 LDLRAD4 LGR4 LIMD1 LMO7 LNPEP LPCAT2 LPP LRBA LRIG3 LRRC23 LRRN1 LSM10 LSM7 LTB4R LY6H LYPD6B LYST LZTS3 MAGI3 MAL MAML2 MAN2A1 MAP1B MAP2 MAST4 MB MBNL1 MBNL3 MCC MDM2 MDM4 MDN1 MED13 MED13L MEIS2 MET MFSD6 MGA MIPOL1 MLXIP MMP2 MMP24OS MMP9 MORN2 MORN5 MPDU1 MPG MRNIP MROH9 MRPL16 MRPL20 MRPL22 MRPL23 MRPL24 MRPL41 MRPL43 MRPL51 MRPL52 MRPL53 MRPL54 MRPS28 MS4A8 MSL2 MTMR12 MTMR3 MTUS1 MUC12 MUC16 MUC19 MUC2 MUC4 MUC5AC MX1 MX2 MYDGF MYH7B MYH8 MYL6 MYL9 MYO10 MYO1D MYO6 MYOF N4BP1 NAA60 NACA NAV2 NAXE NCF2 NCOA2 NCOA3 NCOA6 NCOR1 NCSTN NDUFA13 NDUFA2 NDUFA3 NDUFAF8 NDUFB1 NDUFB10 NDUFB11 NDUFB2 NDUFB3 NDUFB4 NDUFB7 NDUFB8 NDUFB9 NDUFS5 NDUFV1 NEFM NF1 NFAT5 NFIB NFKBIZ NHERF4 NHLRC2 NINJ2 NKTR NKX3-1 NME2 NOCT NOL9 NOP53 NOTCH2 NPAT NPC1 NPDC1 NPEPPS NR1D1 NR1D2 NR2C2 NR6A1 NRIP1 NRN1 NSD1 NSD2 NSD3 NUFIP2 NUP153 NUP160 NUSAP1 NUTF2 OAS1 OAS2 OAS3 OASL OAZ1 OLFM1 OR2T11 OR4M1 OR4N2 OSMR OST4 OTUD4 OXSR1 PALLD PAM PAM16 PANX1 PARP14 PARP2 PARP9 PATE3 PATL1 PCDH7 PCDH8 PCSK5 PDK4 PDZD8 PEAK1 PER3 PET100 PFDN5 PGAP1 PHF3 PHIP PHLPP1 PIK3C2A PIK3CA PIKFYVE PIN4 PKN2 PLAGL2 PLAUR PLEKHG1 PNMA3 POLD4 POMP PPDPF PPOX PPP1R36 PRDM1 PRDX1 PRDX2 PRDX5 PRKDC PROSER1 PRRC2B PRRC2C PSENEN PSMB1 PSMD10 PSMD4 PSMD8 PTGS2 PTPN13 PTPN3 PTPRK PUM1 PURA PURB PYCARD RAB14 RAB37 RACK1 RAD17 RAD21 RAD54L2 RALGAPA2 RANBP2 RAPGEF2 RAPGEF6 RAPH1 RASAL2 RBBP6 RBIS RBM12B RBM25 RBMS3 RBX1 RC3H1 RC3H2 RCOR1 RDH10 RELCH RESF1 REST REV3L RFX3 RFX7 RHBDF2 RHOC RIC1 RICTOR RIF1 RIGI RITA1 RNF181 RNF213 RNF217 RO60 ROCK1 ROMO1 RORA RPA3 RPL10 RPL10A RPL11 RPL12 RPL13 RPL13A RPL17 RPL18 RPL18A RPL21 RPL23 RPL23A RPL24 RPL26 RPL27 RPL27A RPL3 RPL30 RPL31 RPL32 RPL34 RPL35 RPL35A RPL36 RPL36A RPL37 RPL37A RPL38 RPL39 RPL4 RPL6 RPL7A RPL8 RPL9 RPLP0 RPLP2 RPS10 RPS11 RPS12 RPS13 RPS14 RPS15A RPS16 RPS17 RPS18 RPS19 RPS20 RPS24 RPS27 RPS29 RPS3 RPS3A RPS4X RPS5 RPS6 RPS6KA3 RPS7 RPS8 RPS9 RPSA RRAD RRAGC RSAD2 RSPH9 RUNX1 S100A13 S100A6 SAMD9L SASH1 SBF2 SCAF11 SCGB1A1 SCGB2A1 SCN2A SDF2 SEC24D SECISBP2L SEL1L SELENOH SELENOT SELENOW SEM1 SEMA3A SEPTIN11 SEPTIN4 SERF2 SERPINB4 SERPINE2 SERPINI2 SERTAD2 SETD1B SETD2 SETD5 SETD7 SETX SF3B6 SFT2D2 SGMS2 SH3PXD2A SH3RF1 SH3RF2 SIVA1 SKIC3 SLC12A8 SLC16A1 SLC26A4 SLC30A1 SLC30A7 SLC34A2 SLC4A4 SLC51B SLC5A1 SLC5A3 SLC60A1 SLC60A2 SLC6A14 SLC6A20 SLC7A11 SLFN5 SLIRP SLK SLMAP SLPI SMAD1 SMCHD1 SMCR8 SMG1 SMG7 SMIM22 SMPD2 SMURF1 SNAP91 SNRK SNRPD2 SNRPG SNTN SNU13 SNX19 SNX27 SNX30 SOAT1 SON SOS1 SOX4 SOX9 SP1 SPA17 SPAG8 SPAG9 SPEF1 SPEN SRGAP2C SRP9 SSR2 ST6GAL1 STARD10 STAT1 STK10 STON2 SULT1B1 SYNE1 SYNE2 TAB3 TACC1 TAGLN2 TANC1 TAOK1 TAOK3 TBK1 TCERG1 TCF20 TCIM TEAD1 TENT5A TEX264 TFCP2L1 TFF3 TGOLN2 TIMM8B TJP1 TLE5 TLR5 TMC5 TMEM11 TMEM121B TMEM128 TMEM154 TMEM205 TMEM208 TMEM42 TMEM59 TMEM87B TMTC1 TMTC3 TMX4 TNFAIP3 TNKS TNKS2 TNRC6B TOMM6 TOP2A TOR1AIP2 TP53I3 TPP1 TRANK1 TRAPPC9 TREM1 TRIM25 TRIO TRIP12 TRIR TRMT112 TRMT9B TRNAU1AP TSLIG1 TSPAN1 TSTD1 TTC39B TTC9 TTLL4 TTLL8 TUBA1A TUBB4B TUFM TUG1 TUT4 TUT7 TXN2 UBA6 UBL5 UBR4 UBR5 UFC1 UGGT1 UHMK1 UNC13A UNC13C UQCR10 UQCR11 UQCRB UQCRC1 UQCRQ USP18 USP24 USP31 USP32 USP34 USP54 USP8 USP9X UTRN VAMP5 VLDLR VMO1 VPS13A VPS13B VPS13C VSX1 WASHC2C WDFY2 WDFY3 WDR54 WFDC2 WFDC6 WWC2 WWP2 XAF1 XIAP XPO1 XPO5 XRN1 YAP1 YBX1 ZBED4 ZBED5 ZBED6 ZBTB21 ZBTB25 ZBTB37 ZBTB38 ZBTB8B ZC3H12C ZC3HAV1 ZCCHC14 ZCCHC2 ZFAND5 ZFC3H1 ZFHX2 ZFHX3 ZFP36L1 ZFP36L2 ZFX ZHX2 ZKSCAN1 ZMAT3 ZMYND10 ZNF106 ZNF124 ZNF217 ZNF260 ZNF407 ZNF638 ZNF770 ZNF831 ZNFX1
